Paper: PMC8287235
Source: Rummagene, which extracts columns of genes from supplementary tables. Genes are given as human symbols even where the study used another organism, and not in the table's order.

Column: mmc1.docx-0-Sl_no
Caption: Study questionnaire V2
Genes (15): KRT5, C6orf47, KRT15, BAG6, KRT3, KRT10, PRB3, KRT9, KRT4, GPANK1, KRT16, KRT7, KRT1, CLIC1, KRT14
